Gene lists read by software from the paper's tables and supplementary files (Rummagene). Names were converted to human gene symbols, whatever the organism studied; row order is not kept.

Genes (5): ADRB1, EGF, HSP90AA1, HDAC3, CREB1
Column: 41597_2019_Article_193.nxml--Unnamed_3
Caption: of interest across all nodes, or within specific categories, classes or families (see Table **2**)  Examples of Single Gene queries in the SPP knowledgebaseAllALDH3A2PMAIP1GINS3TMPRSS2MAMDC2TRIB1

Paper: PMC6823428
